Paper: PMC6490964
Source: Rummagene, which extracts columns of genes from supplementary tables. Genes are given as human symbols even where the study used another organism, and not in the table's order.

Column: v1.xml-Table_1-Condition
Genes (5): C6 C3 C4A C5 C2
